Paper: PMC8719635
Gene lists read by software from the paper's tables and supplementary files (Rummagene). Names were converted to human gene symbols, whatever the organism studied; row order is not kept.

Column: fgene-12-778715.nxml--Gene
Caption: CPSF3 and DROSHA were closely related to the outcomes of patients (p < 0.05, **Table 1**)  Univariate Cox regression analysis results of differential RBPsADARCPSF3DDX21DROSHAFASTKD1MRPL3SNRPD3CAPRIN2SART1
Genes (9): SNRPD3, FASTKD1, DDX21, DROSHA, MRPL3, CAPRIN2, SART1, ADAR, CPSF3
